Source: Rummagene, which extracts columns of genes from supplementary tables. Genes are given as human symbols even where the study used another organism, and not in the table's order.

Genes (29): AKR1B10, AKR1C1, AKR1C3, ALDH3A1, CAT, CBR1, EPHX1, FTH1, FTL, G6PD, GCLC, GCLM, GPX2, HMOX1, IDH1, ME1, NQO1, NQO2, PGD, PRDX1, PRDX6, PTGR1, SLC40A1, SLC6A9, SLC7A11, SRXN1, TXN, TXNRD1, UGT1A6
Column: v1.xml-Table_1-NRF2

Genes (9): CAT, FTH1, GCLC, GCLM, GSTP1, HMOX1, NQO1, SOD1, SRXN1
Column: v1.xml-Table_1-AP-1

Genes (9): CAT, PRDX1, PRDX3, PRDX5, SESN3, SOD1, SOD2, TXN2, TXNRD2
Column: v1.xml-Table_1-FOXO

Genes (8): CAT, GCLM, GPX1, PRDX3, PRDX5, SIRT3, SOD2, TXN2
Column: v1.xml-Table_1-PGC-1α

Genes (7): ALDH3B1, FTH1, GCLM, GLS, HMOX1, PRDX4, TXN2
Column: v1.xml-Table_1-HSF1

Genes (15): AKR1C1, CAT, FTL, G6PD, GCLC, GCLM, GPX1, GSTP1, HMOX1, NQO1, SESN2, SOD1, SOD2, TXN, TXN2
Column: v1.xml-Table_1-NF-κB

Genes (7): AKR1B10, CAT, GLS2, GPX1, SESN1, SOD2, TIGAR
Column: v1.xml-Table_1-TP53

Paper: PMC7439808
